Gene lists read by software from the paper's tables and supplementary files (Rummagene). Names were converted to human gene symbols, whatever the organism studied; row order is not kept.

Genes (6): DGCR6, DIO2, IGFBP5, POC1B-GALNT4, SCRG1, SPTBN2
Column: fphar-13-1070736.nxml--Trend
Caption: and SCRG1 were significantly up-regulated, with p values <0.05. (Figure 6B). As shown in **Table 1**  Statistics for significant differential genesENSG00000019991DIO2IGFBP5SPTBN2SCRG1ENSG00000260643POC1B-GALNT4AC007325.4

Genes (6): DIO2, HGF, IGFBP5, POC1B-GALNT4, SCRG1, SPTBN2
Column: fphar-13-1070736.nxml--Ensembl_ID

Paper: PMC9885268
